Paper: PMC10177197
Gene lists read by software from the paper's tables and supplementary files (Rummagene). Names were converted to human gene symbols, whatever the organism studied; row order is not kept.

Column: cancers-15-02532.nxml--Target_Antigen
Caption: classified as either TSAs or TAAs, such as the classification used for mAb-based therapy. **Table 2**  Synopsis of preclinical and clinical trials evaluating CAR T-/NK-cell therapy in primary samples, cell lines, or in vivo models of MTCL/L, listed in dependence on the target antigen, Notably, the presented table focuses on MTCL/L, studies in naïve T cell entities have not been consideredCD3CD5CD7CD30CD4CD37CCR4TRBC1/2CD147
Genes (7): BSG CCR4 CD37 CD4 CD5 CD7 TNFRSF8
